Paper: PMC12522257
Source: Rummagene, which extracts columns of genes from supplementary tables. Genes are given as human symbols even where the study used another organism, and not in the table's order.

Column: 13023_2025_4031_MOESM1_ESM.pdf-0-Gene_name
Genes (42): ODAD3 CCDC39 ODAD2 NME8 CFAP298 DNAAF3 SPAG1 DNAAF4 ZMYND10 DNAAF1 DNAAF19 DRC2 DNAI1 DNAJB13 RSPH9 TTC12 DNAH5 CFAP221 STK36 OFD1 DNAL1 DNAI2 DNAAF2 DRC1 RSPH3 MCIDAS DRC4 DNAAF5 CCNO HYDIN DNAAF6 ODAD4 DNAH11 FOXJ1 RSPH1 RSPH4A CFAP300 GAS2L2 ODAD1 CCDC40 LRRC56 DNAAF11

Column: 13023_2025_4031_MOESM1_ESM.pdf-0-Alias
Genes (20): DRC2 DNAAF6 CFAP300 ODAD1 CFAP221 DNAAF4 ODAD4 DNAAF2 DNAAF1 DNAAF5 DNAAF3 DNAAF11 ZMYND10 DRC4 ODAD3 SPAG1 CFAP298 DRC1 ODAD2 NME8
